Paper: PMC12079101
Gene lists read by software from the paper's tables and supplementary files (Rummagene). Names were converted to human gene symbols, whatever the organism studied; row order is not kept.

Column: can-24-1393.nxml-Table_1-Gene_name
Genes (7): ATF4, PHGDH, PSAT1, PSPH, RPLP0, SHMT1, SHMT2
